Paper: PMC11950308
Gene lists read by software from the paper's tables and supplementary files (Rummagene). Names were converted to human gene symbols, whatever the organism studied; row order is not kept.

Column: 41420_2025_2409_MOESM1_ESM.pdf-13-Unnamed_0
Genes (32): PPP1R18, PLOD2, PLA2G4B, DNAL1, HBE1, RPL17-C18orf32, RBM38, YJEFN3, CYP2S1, BCL2L11, KCNRG, NDP, PPARG, CAMKK2, SAMD12, EID3, PRH1, EIF2S3B, GPRASP2, ANXA10, TNC, ZNF264, PRNP, RTL10, CELSR3, ZBTB38, RASGRP2, GTPBP10, GPRIN3, GPC6, S100A10, SENP3

Column: 41420_2025_2409_MOESM1_ESM.pdf-14-LONRF2
Genes (15): STEAP2, ARX, ADAMTS16, DYSF, C7orf57, PDE10A, CACNG7, VMA12, THBS1, LOX, MMP19, MPZL2, C17orf100, TAS2R3, AQP3
